Paper: PMC3481155
Source: Rummagene, which extracts columns of genes from supplementary tables. Genes are given as human symbols even where the study used another organism, and not in the table's order.

Column: fgene-03-00213.nxml--Isoform
Caption: 50°C, eluted and detected under the specific conditions listed in Tables A3, A4, and **A5**  Specific multiple reaction monitoring (MRM) transitions monitored to quantify the analyte of interest were as followsCYP1A2CYP2C9CYP2C19CYP2D6CYP3A4
Genes (5): CYP1A2 CYP2C19 CYP2C9 CYP2D6 CYP3A4
